Paper: PMC9999025
Source: Rummagene, which extracts columns of genes from supplementary tables. Genes are given as human symbols even where the study used another organism, and not in the table's order.

Column: fbioe-11-1128371.nxml--Gene
Caption: GUSB, CTSD, TPP1, GAA, or IDS, which were designated as wild type (CHOWT) cells (**Table 1**)  List of lysosomal enzymes included in the studyGLAAGA17 (β subunit)GUSBCTSDTPP1GAAIDS
Genes (7): AGA, CTSD, GAA, GLA, GUSB, IDS, TPP1
